Paper: PMC1448187
Gene lists read by software from the paper's tables and supplementary files (Rummagene). Names were converted to human gene symbols, whatever the organism studied; row order is not kept.

Column: 1742-6405-3-8.nxml--CYTOKINE
Caption: of TNF, PBMC were incubated with either media or a single concentration of LMP-420 (**1**)  Selective inhibition of TNF-alpha by LMP-420IL-1βIL-2IL-4IL-5IL-6IL-7IL-8IL-10IL-12IL-13IL-17G-CSFGM-CSFMCP-1MIP-1βIFN-γTNF-α
Genes (9): IL5, IL10, IL2, IL6, IL7, IL4, IL17A, CCL2, IL13
